Gene lists read by software from the paper's tables and supplementary files (Rummagene). Names were converted to human gene symbols, whatever the organism studied; row order is not kept.

Genes (22): ACADVL, AGL, ARHGEF10, BIN1, CHAT, CHRNE, CLCN1, COL6A1, COLQ, DMD, GAA, GJA9, HACD1, MSTN, MTM1, NDRG1, NEB, PFKM, RETREG1, RYR1, SGCD, SOD1
Column: jnd-6-jnd190394-s001.xlsx-Feuil1-Disease_gene; jnd-6-jnd190394.nxml--Disease_gene
Caption: disease-causing or modifying genes, of which 21 were identified as NMD-causing genes in humans (**Table S1**)  Supplementary Table 1List of dog models for inherited NMDs, extended version  Click here for additional data file

Paper: PMC6918919
